Gene lists read by software from the paper's tables and supplementary files (Rummagene). Names were converted to human gene symbols, whatever the organism studied; row order is not kept.

Genes (8): FAM216B, ABHD2, PRSS35, TRAIP, GABRB1, LPIN1, RBFOX1, B3GALT5
Column: 0023.nxml--Nearest_gene

Paper: PMC2802523
